Gene lists read by software from the paper's tables and supplementary files (Rummagene). Names were converted to human gene symbols, whatever the organism studied; row order is not kept.

Genes (5): IL2, IL6, IL17A, IL18, IL10
Column: v1.xml-Table_2-Inflammatory_cytokines

Paper: PMC13504418
